Paper: PMC12417686
Source: Rummagene, which extracts columns of genes from supplementary tables. Genes are given as human symbols even where the study used another organism, and not in the table's order.

Column: jir-18-12105.nxml-Table_1-Primer
Genes (6): FTH1 GPX4 HMOX1 SLC40A1 SLC7A11 TFRC
